Paper: PMC12354490
Source: Rummagene, which extracts columns of genes from supplementary tables. Genes are given as human symbols even where the study used another organism, and not in the table's order.

Column: 11102_2025_Article_1557.nxml-Table_2-Germline_variant
Genes (8): AIP, RB1, CABLES1, MAX, MSH6, SDHC, CDKN2A, MSH2

Column: 11102_2025_1557_MOESM1_ESM.xlsx-Sheet1-Gene
Genes (64): AIP, CDKN1B, GRB10, PRKAR1A, PIK3CA, MEN1, NEUROD1, CDKN2A, SDHC, TP53, MLH1, HMGA2, DAXX, CTNNB1, CABLES1, RHBDD3, MSH6, FGFR4, RXRG, SDHAF2, CDKN2C, SDHD, CDKN1A, GPR101, GNAS, PRKACB, GHRHR, TSC1, CDC73, FGFR2, RB1, TBX19, TSC2, HRAS, CRHR1, NR3C1, SDHAF1, CDKN2B, MSH5, USP8, RASD1, IDH1, RASSF1, CASP8, CCR10, MSH2, NF1, PTEN, ATRX, STAT3, SDHA, RET, TIMP2, BRAF, PTTG1, PRDM2, DICER1, VHL, PRLR, RPRM, SDHB, APC, MAX, USP48
